Paper: PMC12654092
Gene lists read by software from the paper's tables and supplementary files (Rummagene). Names were converted to human gene symbols, whatever the organism studied; row order is not kept.

Column: medicina-61-02057.nxml-Table_3-Gene
Genes (5): SLC22A3 SLC22A1 SLC44A2 SLC22A2 SLC44A1
